Paper: PMC9087348
Source: Rummagene, which extracts columns of genes from supplementary tables. Genes are given as human symbols even where the study used another organism, and not in the table's order.

Column: fgene-13-702366.nxml--Gene_symbol
Caption: = 11, and LAMP2 (degree = 10) were ARGs, which were considered key ARMGs (**Table 2**)  Implications of the 10 key ARMGsRAB1AGNAI3VAMP7RAB33BMYCLAMP2RAB11AHIF1AKIF5BPTEN
Genes (10): PTEN HIF1A RAB33B GNAI3 RAB11A LAMP2 MYC VAMP7 KIF5B RAB1A
